Gene lists read by software from the paper's tables and supplementary files (Rummagene). Names were converted to human gene symbols, whatever the organism studied; row order is not kept.

Genes (6): CLDN5, LRAT, OCLN, PECAM1, RBP1, STRA6
Column: elife-87863.nxml--Antibody_target
Caption: in DPBS before overnight incubation at 4°C with primary antibodies diluted in blocking buffer (**Table 2**)  Antibodies and staining information for immunocytochemistryPECAM1CLDN5OCLNTJP1 (ZO-1)SLC2A1 (GLUT1)ABCG2 (BCRP)ABCC1 (MRP1)STRA6CRBP1LRAT

Paper: PMC10629827
